Paper: PMC3999958
Gene lists read by software from the paper's tables and supplementary files (Rummagene). Names were converted to human gene symbols, whatever the organism studied; row order is not kept.

Column: v1.xml-TABLE_I-Symbol
Genes (14): CES2 CES5A COMT GSTA5 SULT1B1 SULT1C3 SULT2A1 SULT6B1 UGT1A10 UGT1A3 UGT1A4 UGT1A6 UGT1A8 UGT1A9

Column: v1.xml-TABLE_II-Low_expression_bottom_25
Genes (9): AANAT ADH7 FMO5 GAMT HNMT HSD17B10 MAOB SULT1A1 TST

Column: v1.xml-TABLE_III-TFBS_family
Genes (27): BACH2 ELF1 ELF2 ELF3 ELF4 ELF5 ELK1 ELK3 ELK4 ETS1 ETS2 ETV1 ETV3 ETV4 ETV5 ETV6 GABPA GABPB1 MAFA MAFB MAFK NFE2 NRL SPDEF SPI1 SPIB SPIC
